Paper: PMC8468187
Source: Rummagene, which extracts columns of genes from supplementary tables. Genes are given as human symbols even where the study used another organism, and not in the table's order.

Column: genes-12-01329.nxml--Gene
Caption: with low levels of CACNA1A and CACNA1D showed significantly lower survival rates (Figure S3). **Table 3**  Summary of the association of the expression level of the 16 Ca2+ regulator genes with MB molecular subgroups and metastasis and survival ratesWNTTMCO1CACNA1HORAI3STIM1TRPC3ITPR1RYR1RYR2CACNA1ACACNA1DP2RX7ATP2B2ATP2B3ATP2B4ASIC2SARAF
Genes (86): ASIC1, ASIC2, ASIC3, ASIC4, ASIC5, ATP2A1, ATP2A2, ATP2A3, ATP2B1, ATP2B2, ATP2B3, ATP2B4, ATP2C1, ATP2C2, CACNA1A, CACNA1B, CACNA1C, CACNA1D, CACNA1E, CACNA1F, CACNA1G, CACNA1H, CACNA1I, CACNA1S, CATSPER1, CATSPER2, CATSPER3, CATSPERB, CATSPERG, ITPR1, ITPR2, ITPR3, MCOLN1, MCOLN2, MCOLN3, MCU, P2RX1, P2RX2, P2RX3, P2RX4, P2RX5, P2RX6, P2RX7, P2RY1, P2RY12, P2RY13, P2RY14, P2RY2, P2RY4, P2RY6, PKD2, PKD2L1, PKD2L2, RYR1, RYR2, RYR3, SARAF, SLC8B1, SLC9D1, STIM1, STIM2, TMCO1, TMCO2, TMCO4, TMCO5A, TMCO6, TRPA1, TRPC1, TRPC3, TRPC4, TRPC5, TRPC6, TRPM1, TRPM2, TRPM3, TRPM4, TRPM5, TRPM6, TRPM7, TRPM8, TRPV1, TRPV2, TRPV3, TRPV4, TRPV5, TRPV6

Column: genes-12-01329.nxml--Genes
Genes (16): ASIC2, ATP2B2, ATP2B3, ATP2B4, CACNA1A, CACNA1D, CACNA1H, ITPR1, ORAI3, P2RX7, RYR1, RYR2, SARAF, STIM1, TMCO1, TRPC3
